Paper: PMC7142044
Source: Rummagene, which extracts columns of genes from supplementary tables. Genes are given as human symbols even where the study used another organism, and not in the table's order.

Column: 432_2020_3182_MOESM2_ESM.xlsx-Tabelle1-Supplementary_table_2_Gene_expression_primer_and_MSP_primer
Caption: Supplementary file2 (XLSX 11 kb)
Genes (8): DKK1, WIF1, SFRP1, MYC, EPCAM, TBP, CCND1, APC
